Source: Rummagene, which extracts columns of genes from supplementary tables. Genes are given as human symbols even where the study used another organism, and not in the table's order.

Genes (55): ANAPC5, ARAP1, ARHGAP17, ASAP1, ATAD3A, CARMIL1, CBLB, CDC16, CDC23, CDC27, CIZ1, CKAP4, DDX17, DDX28, DNMT1, ERC1, GAS2L1, INPPL1, KCTD10, KCTD3, KHDRBS1, KIF23, KLF13, LEMD2, LIMCH1, MAP4, MAP7, MAP7D3, MCM5, MIDEAS, MVB12A, PABPC1, PABPC4, PHACTR4, POM121, PRC1, PRRC2A, PSIP1, PSRC1, RACGAP1, RASAL2, RNF34, RPA1, SACK1G, SH3D19, SHCBP1, SHKBP1, SLAIN2, SRRM2, SYDE1, TUBGCP4, WASL, WIPF1, WIPF2, WTAP
Column: 1477-5956-7-21-S6.xls-Additional_file_6-Protein_name; 1477-5956-7-21-S2.xls-Additional_file_2-Name
Caption: gene symbols corresponding to the identified proteins was used for input (see Additional file **6**)  Additional file 6ENSEMBL IDs of the genes encoding the identified proteins. The table lists ENSEMBL IDs of the genes encoding the identified proteins  Click here for file

Genes (105): ABL1, ANAPC4, ANAPC5, ANAPC7, ANLN, ARAP1, ARHGAP17, ASAP1, ATAD3A, ATP5F1A, ATXN2, CARMIL1, CASKIN2, CBL, CBLB, CCAR1, CDC16, CDC23, CDC27, CDK16, CIZ1, CKAP4, CSNK1A1, DAB2, DAG1, DDX17, DDX28, DNM1, DNM2, DNMT1, ERC1, GAS2L1, GTSE1, HNRNPC, HNRNPK, INPPL1, IRF2BP1, IRF2BP2, KATNA1, KATNB1, KCTD10, KCTD3, KHDRBS1, KIF23, KLF13, LEMD2, LIMCH1, MAP4, MAP7, MAP7D3, MCM5, MICALL1, MVB12A, NHSL3, PABPC1, PABPC4, PALMD, PDCD6IP, PHACTR4, PHLDB1, PHLDB2, PKP3, PLEKHA5, POM121, PPFIBP1, PRC1, PRRC2A, PSIP1, PSRC1, RACGAP1, RAPH1, RASAL2, RPA1, RPS6KA4, SACK1G, SAMD1, SEPTIN10, SEPTIN11, SEPTIN6, SEPTIN7, SEPTIN8, SEPTIN9, SERPINH1, SH3BP2, SH3D19, SH3PXD2B, SHCBP1, SHKBP1, SLAIN2, SRGAP1, SRRM1, SRRM2, SRSF7, SYDE1, SYNJ1, SYNJ2, SYNPO, TUBGCP2, TUBGCP3, TUBGCP4, VPS37B, WASL, WIPF1, WIPF2, WTAP
Column: 1477-5956-7-21-S6.xls-Additional_file_6-Official_gene_symbol

Genes (107): ABL1, ANAPC4, ANAPC5, ANAPC7, ANLN, ARAP1, ARHGAP17, ASAP1, ATAD3A, ATP5F1A, ATXN2, CARMIL1, CASKIN2, CBL, CBLB, CCAR1, CDC16, CDC23, CDC27, CDK16, CIZ1, CKAP4, CSNK1A1, DAB2, DAG1, DDX17, DDX28, DNM1, DNM2, DNMT1, ERC1, GAS2L1, GTSE1, HNRNPC, HNRNPK, INPPL1, IRF2BP1, IRF2BP2, KATNA1, KATNB1, KCTD10, KCTD3, KHDRBS1, KIF23, KLF13, LEMD2, LIMCH1, MAP4, MAP7, MAP7D3, MCM5, MICALL1, MIDEAS, MVB12A, NHSL3, PABPC1, PABPC4, PALMD, PDCD6IP, PHACTR4, PHLDB1, PHLDB2, PKP3, PLEKHA5, POM121, PPFIBP1, PRC1, PRRC2A, PSIP1, PSRC1, RACGAP1, RAPH1, RASAL2, RPA1, RPS6KA4, SACK1G, SAMD1, SEPTIN10, SEPTIN11, SEPTIN2, SEPTIN6, SEPTIN7, SEPTIN8, SEPTIN9, SERPINH1, SH3BP2, SH3D19, SH3PXD2B, SHCBP1, SHKBP1, SLAIN2, SRGAP1, SRRM1, SRRM2, SRSF7, SYDE1, SYNJ1, SYNJ2, SYNPO, TUBGCP2, TUBGCP3, TUBGCP4, VPS37B, WASL, WIPF1, WIPF2, WTAP
Column: 1477-5956-7-21-S6.xls-Additional_file_6-ENSEMBL_gene_ID

Genes (56): ANAPC5, ARAP1, ARHGAP17, ASAP1, ATAD3A, CARMIL1, CBLB, CDC16, CDC23, CDC27, CIZ1, CKAP4, CSNK1A1, DDX17, DDX28, DNMT1, ERC1, GAS2L1, INPPL1, KCTD10, KCTD3, KHDRBS1, KIF23, KLF13, LEMD2, LIMCH1, MAP4, MAP7, MAP7D3, MCM5, MIDEAS, MVB12A, PABPC1, PABPC4, PHACTR4, POM121, PRC1, PRRC2A, PSIP1, PSRC1, RACGAP1, RASAL2, RNF34, RPA1, SACK1G, SH3D19, SHCBP1, SHKBP1, SLAIN2, SRRM2, SYDE1, TUBGCP4, WASL, WIPF1, WIPF2, WTAP
Column: 1477-5956-7-21.nxml--Name
Caption: Using the experimental pipeline comprised of GST pull-downs, SDS-PAGE and LC-MS/MS, we identified **1**  Proteins recruited by the SH3 domains of Ruk/CIN85 identified by LC-MS/MS and classified according to modular architecturesTks4LL5αPEPP-2Anillin3BP-2LamellipodinLL5βRICH1ARAP1ASAP1MgcRacGAPSYDE1RASAL2Dynamin 2Dynamin 1MIRab13N-WASPGAR22WIPLIMCH1WIRESynaptopodinMKLP-1MAP4E-MAP-115PRC1MAP7D3GCP3GCP2GCP4Septin 9Septin 2Septin 11Septin 6Septin 10Septin 7Septin 8CKAP4CDC27Vps37BELKSAPC7KCTD3APC8Sb1SH3D19APC4CARMILPalmdelphinSLAIN2CFBPLOC57648AIP1APC5hLEM2Dystroglycan 1BAT2Katanin p80DDA3KCTD10Dab2POM121Plakophilin 3FAM83GWTAPAPC6srGAP1Atx2SHCBP1SRm300Sam68hnRNPKPABPC4PABPC1hnRNPC9G8CARP1SRm160MCM5PHACTR4RP-ACaskin 2AtherinLiprin β1LEDGFC14orf43KLF13CIZ1SHIP2Synaptojanin 2Synaptojanin 1c-AblCKIaS6K a4PCTAIRE-1c-CblIRF2-BP2Cbl-bIRF2-BP1MCMTDDX17Katanin p60ATP synthase aATAD3ADDX28GTSE-1Colligin

Paper: PMC2702278
